Paper: PMC9667740
Gene lists read by software from the paper's tables and supplementary files (Rummagene). Names were converted to human gene symbols, whatever the organism studied; row order is not kept.

Column: fimmu-13-1036249.nxml--Antigen
Caption: megalin, which is a low-density lipoprotein receptor involved in protein endocytosis and transcytosis ( **Table 1**)  Disease antigens implicated in Heymann nephritis and membranous nephropathyHeymann nephritisMegalin (in Fx1A)RAPPrimary membranous nephropathyPLA2RTHSD7ANELL1Sema3BPCDH7Serine protease HTRA1NTNG1Secondary membranous nephropathyEXT1/EXT2NCAM1TGFBR3CNTN1FAT1Neonatal membranous nephropathyNEP
Genes (10): TGFBR3, PLA2R1, THSD7A, PCDH7, NELL1, NTNG1, CNTN1, FAT1, NCAM1, LRPAP1
